Paper: PMC11727613
Gene lists read by software from the paper's tables and supplementary files (Rummagene). Names were converted to human gene symbols, whatever the organism studied; row order is not kept.

Column: cimb-46-00818.nxml-Table_1-Gene
Genes (10): CCL2 CDKN1A CDKN2A CDKN2B CXCL8 GAPDH IL1A LMNB1 MMP9 TGFB1
